Source: Rummagene, which extracts columns of genes from supplementary tables. Genes are given as human symbols even where the study used another organism, and not in the table's order.

Genes (15): ZNF141 ZNF17 ZNF33A ZNF136 ZNF182 ZNF93 ZNF425 ZNF248 ZNF84 ZNF649 ZNF577 ZNF85 ZNF382 ZNF765 ZNF317
Column: pnas.2505021122.sd02.txt--KZNF

Genes (385): ZKSCAN5 ZNF823 ZSCAN25 ZNF764 ZNF432 ZFP57 ZNF224 ZNF567 ZNF671 ZNF79 ZNF585A ZNF101 ZNF267 ZNF846 ZNF772 ZNF649 ZIM2 ZNF763 KRABD5 ZSCAN21 ZNF875 ZNF416 ZNF765 ZNF699 ZNF837 ZNF181 ZNF761 ZNF334 ZNF263 ZNF18 ZNF688 ZNF66 ZNF667 ZNF71 ZNF586 ZNF446 ZNF100 ZNF829 ZNF852 ZNF786 ZNF417 ZNF726 ZIK1 ZNF789 ZFP92 ZNF93 ZNF230 ZNF568 ZNF20 ZNF655 ZSCAN16 ZNF12 ZNF514 ZNF460 ZNF749 ZNF324 ZNF487 ZNF583 ZNF445 ZNF606 ZNF429 ZNF184 ZNF26 ZNF227 ZNF215 ZNF132 ZNF311 ZNF221 ZNF557 ZNF773 ZNF283 ZNF844 ZNF540 ZNF80 ZNF248 ZNF84 ZNF57 ZNF565 ZNF202 ZNF587 ZNF708 ZNF41 ZNF239 ZNF616 ZNF19 ZNF441 ZNF674 ZNF701 ZNF197 ZNF766 ZNF543 ZNF510 ZNF107 ZNF282 ZNF415 ZNF324B ZNF783 ZNF891 ZNF624 ZNF436 ZNF506 ZNF836 ZFP69B ZNF43 ZNF480 ZNF569 ZNF611 ZNF253 ZNF398 ZNF382 ZNF157 ZNF850 ZNF662 ZNF777 ZNF256 ZNF780B ZNF814 ZNF573 ZNF547 ZNF529 ZNF74 ZKSCAN7 ZNF746 ZNF548 ZNF208 ZNF266 ZNF675 ZNF90 ZNF496 ZNF626 ZNF676 ZNF175 ZNF630 ZNF354B ZNF114 ZNF582 ZNF619 ZNF212 ZNF621 ZNF792 ZNF878 ZNF426 ZNF707 ZNF33B ZNF124 ZNF17 ZNF160 ZSCAN32 ZNF528 ZNF768 ZNF44 ZNF614 ZNF700 ZNF182 ZNF561 ZNF880 RBAK ZNF596 ZNF879 ZNF25 ZNF799 ZNF23 ZNF613 ZNF550 ZNF320 ZNF808 ZKSCAN4 ZFP30 ZNF552 ZFP28 ZNF195 ZNF133 ZSCAN18 ZNF732 ZNF10 ZNF735 ZNF91 ZNF805 ZNF492 ZNF189 ZNF383 ZNF816 ZFP14 ZNF546 ZNF140 ZNF85 ZNF35 ZNF681 ZNF713 ZNF354A ZNF615 ZNF682 ZNF705A ZNF517 ZNF527 ZNF235 ZNF473 ZFP1 ZNF500 ZNF709 ZNF343 ZNF180 ZNF92 ZNF317 ZNF169 ZNF695 ZFP37 ZNF589 ZNF433 ZNF718 ZNF77 ZNF564 ZNF81 ZNF641 ZNF211 ZNF304 ZNF665 ZNF454 ZNF468 ZSCAN4 ZNF284 ZNF121 ZNF331 ZNF723 ZNF273 ZNF287 ZNF419 ZNF471 ZNF226 ZNF705G ZNF112 ZNF14 ZNF571 ZNF727 ZNF714 ZNF716 ZNF728 ZNF30 ZNF213 ZIM3 ZNF610 ZNF729 ZNF730 ZNF483 ZNF275 ZNF404 ZNF251 ZNF268 ZNF418 ZNF566 ZNF316 ZFP69 ZNF154 ZNF333 ZNF141 ZNF679 ZNF680 ZNF479 ZNF677 ZNF425 ZNF721 ZNF3 ZNF705B ZNF782 ZNF660 ZNF223 ZNF7 ZNF560 ZNF264 ZNF549 ZNF394 ZNF559 ZNF578 ZNF461 ZNF486 ZNF684 ZNF780A ZNF300 ZKSCAN1 ZNF75A ZNF607 ZNF669 ZNF440 ZNF420 ZNF442 ZNF791 ZNF254 ZNF689 ZNF563 ZNF620 ZNF37A ZNF285 ZNF860 ZFP82 ZNF250 ZNF222 ZNF625 ZKSCAN2 ZNF584 ZNF600 KRABD4 ZKSCAN8 ZFP2 ZNF587B ZNF544 ZNF45 ZFP90 ZNF558 ZNF627 ZNF736 ZNF16 ZNF562 ZNF776 ZNF200 ZNF135 ZNF75D ZNF99 ZNF554 ZNF260 ZSCAN22 ZNF177 ZNF337 ZNF491 ZNF430 ZNF205 ZNF155 ZNF747 ZNF347 ZNF585B ZNF286A ZNF778 ZNF724 ZNF345 ZNF257 ZNF555 ZNF534 ZNF117 ZSCAN29 ZNF599 ZNF28 ZNF597 ZNF493 ZNF443 ZNF519 ZNF214 ZNF302 ZNF490 ZNF69 ZNF34 ZNF551 ZNF439 ZNF274 ZNF793 ZNF530 ZNF33A ZNF470 ZNF678 ZNF790 ZNF234 ZNF717 ZNF841 ZNF497 ZNF138 ZKSCAN3 ZNF136 ZNF484 ZNF577 ZNF134 ZNF83 ZNF785 ZNF605 ZNF431 ZNF225 PRDM9 ZNF570 ZNF813 ZNF350 ZNF485 ZNF556 ZNF354C ZNF525 ZNF233 ZNF845 ZNF98 ZNF737
Column: pnas.2505021122.sd03.xlsx-ZNF93_TableS3-KZFP

Paper: PMC12403153
